Paper: PMC9592759
Gene lists read by software from the paper's tables and supplementary files (Rummagene). Names were converted to human gene symbols, whatever the organism studied; row order is not kept.

Column: DataSheet_1.xlsx-Basal_enhancer_target-ENSG_ID; DataSheet_1.xlsx-Basal_enhancer_target-Symbol_ID
Caption: was a significant correlation between tumour subtypes and pathological stage of breast cancer ( **Figure S1A**)  Click here for additional data file
Genes (139): SLC7A5, TATDN3, HLA-DRB5, MTRES1, UBE2I, ZNF75A, AZU1, ECI1, SMTNL2, CLMB, TRIM11, LTO1, CLDN6, REEP6, SDE2, TTC13, ETNK2, NPIPB2, NUDT16L1, OR1D2, FLYWCH2, MED31, ZNF554, ATP2A3, CYB5D2, RHBDF1, PPFIA4, NAA38, KIF1C, PWWP3A, TAF5L, CA5A, CIAO3, CYP24A1, MBTPS1, ZC3H11A, MCRIP2, CDRT15, RGS11, ZC3H7A, AARD, HAPSTR1, SOCS1, MAP3K21, VASN, OAZ1, BAIAP3, ELF3, BACC1, GABARAP, HLX, CD34, CCDC185, FBXO31, TTC19, NADK, RAB26, SEC14L5, HBM, KMO, HCN2, GRB7, CTNS, RSL1D1, TELO2, ZC3H18, OR1F1, MYBPH, ADRB3, ZNF496, INPP5K, EGLN1, AURKB, TMEM9, ZNF287, PLK5, TRPV2, PGP, ONECUT3, SERTAD4, C1QTNF8, TLCD3A, PRPF8, PGAP6, TRAF5, IKBKB, NLRC3, ARV1, MRPS34, TIMM22, ABCB10, CYBA, ACY3, NEUROD2, KLHDC8A, FGF19, URB2, CNTROB, CDIP1, CRAMP1, CNN2, ADAD2, PEAK3, MLYCD, DKK4, ARL8A, DYNLRB2, GPS2, C1orf116, TUBB3, ADAT3, KDM5B, COX4I1, THAP1, GCSH, RNF167, RAB40C, LSM7, ANGEL2, LPGAT1, NME4, RTP5, CD24, SLC38A8, CCL3, ZFP3, PRSS21, BECN2, COTL1, MPG, WDR26, C16orf89, GGPS1, KISS1, ACE, ZNF594, LEFTY2, TPGS1, BCL6B

Column: DataSheet_1.xlsx-Her2_enhancer_target-ENSG_ID; DataSheet_1.xlsx-Her2_enhancer_target-Symbol_ID
Caption: was a significant correlation between tumour subtypes and pathological stage of breast cancer ( **Figure S1A**)  Click here for additional data file
Genes (64): CIAO3, ATP2A3, CDKN2A, GUCY2D, ZNF287, THOP1, ADAD2, FGF11, KIF1C, DEGS1, THAP1, PLK5, SLC38A8, HCN2, MLYCD, CEP20, MCRIP2, PFAS, CD24, BAIAP3, CCDC185, BECN2, COTL1, TNFRSF12A, ZNF75A, MTRES1, PLEKHJ1, TIMM22, VDAC3, ZNF594, PIK3R5, LMOD1, RAB40C, TMEM102, CA5A, AZU1, RHOT2, DIRAS1, ECI1, ABCB10, MED31, LTO1, ELANE, ZC3H18, CCL3, C16orf89, FLYWCH2, ZC3H11A, RNF170, TBX10, ACE, NUDT16L1, NADK, PWWP3A, KLHDC8A, ZC3H7A, KISS1, FOXL1, MRPS34, NUCKS1, CNTROB, BRICD5, NEUROD2, PRPF8

Column: DataSheet_1.xlsx-LumA_enhancer_target-ENSG_ID; DataSheet_1.xlsx-LumA_enhancer_target-Symbol_ID
Caption: was a significant correlation between tumour subtypes and pathological stage of breast cancer ( **Figure S1A**)  Click here for additional data file
Genes (77): CYB5D2, SMTNL2, LTO1, NPIPB2, KMO, URB2, MC1R, PWWP3A, ZFP3, ZNF594, THAP1, RNF167, ANGEL2, RSL1D1, SLC38A8, CFD, BECN2, VASN, MED31, TRAF5, ATP2A3, H2AC25, BAIAP3, BEND3, MTRES1, CNTROB, AARD, ZNF496, TPGS1, TBC1D3I, CDIP1, PLK5, GCSH, MBTPS1, C1orf116, NADK, FLYWCH2, BSG, GGPS1, CA5A, RNF170, TELO2, CYP24A1, EGLN1, GRB7, ZNF75A, MYBPH, VDAC3, COTL1, FGF19, KDM5B, OAZ1, PGAP6, CCDC185, LSM7, KISS1, PLEKHJ1, PRPF8, C16orf89, KLHDC8A, SLC7A5, CNN2, REEP6, RAB40C, ARL8A, DYNLRB2, MED11, ACY3, SDE2, LEFTY2, NAA38, MCRIP2, NLRC3, SEC14L5, CLDN6, ECI1, OR1D2

Column: DataSheet_1.xlsx-LumB_enhancer_target-ENSG_ID; DataSheet_1.xlsx-LumB_enhancer_target-Symbol_ID
Caption: was a significant correlation between tumour subtypes and pathological stage of breast cancer ( **Figure S1A**)  Click here for additional data file
Genes (58): C16orf46, ZNF594, TRIM16, LSM7, FGF19, LMOD1, IFT38, NLRC3, AURKB, DEGS1, LTO1, REEP6, JSRP1, CDIP1, MCRIP2, ZNF287, C1orf116, GGPS1, BAIAP3, CDKN2A, GPS2, ANGEL2, KISS1, ZNF496, SERTAD4, PLK5, ZBED6, CAMTA2, CD24, CLDN6, TRAF5, ASGR2, COTL1, ODF4, RAB40C, TIMM22, OR1D2, PGAP6, MED16, BACC1, TMEM88, MTRES1, DIRAS1, BRICD5, C16orf89, ALOX15, AAMDC, THOP1, PRPF8, ABCB10, SMTNL2, SLC38A8, PIK3R5, OR1F1, GZMM, SPAG7, TPGS1, HBA2
